Paper: PMC6661007
Source: Rummagene, which extracts columns of genes from supplementary tables. Genes are given as human symbols even where the study used another organism, and not in the table's order.

Column: v1.xml-Table_1-Mutated_genes
Genes (9): LRP5, PKD1, PKHD1, PKD2, SEC61B, PRKCSH, GANAB, ALG8, SEC63
